Paper: PMC7783548
Source: Rummagene, which extracts columns of genes from supplementary tables. Genes are given as human symbols even where the study used another organism, and not in the table's order.

Column: v1.xml-Table_2-Unnamed_0
Genes (20): AADAC, ACSL1, AKR1B1, ANGPTL4, ANXA1, ATP2B4, CDK3, CPT1A, FABP1, FSTL1, HMGCS2, HSDL2, PDK4, PLIN2, SGK2, SH3BGRL2, SLC25A20, SLC25A42, TXNIP, VLDLR
